Paper: PMC7889611 (part 4 of 7)
Source: Rummagene, which extracts columns of genes from supplementary tables. Genes are given as human symbols even where the study used another organism, and not in the table's order.

Column: 41467_2021_21346_MOESM6_ESM.xlsx-cTEC_lo-Unnamed_0
Caption: further define heterogeneity within the epithelial compartment, the three epithelial superclusters (Fig. 1d, Epithelium-1, -**2**)  Supplementary Data 2
Genes (1849): CENPF, ELP5, DHX9, IPO9, CORO2A, POLE3, COL1A2, RPL12, SCO1, CREB5, GATD1, CTPS1, SLC39A1, URM1, GXYLT1, PRKCZ, MCM4, SGIP1, HOXB2, HMGB3, MCM8, STIL, IRF2BP2, NUDT21, P3H4, EXOG, BMP1, TRMT1, UNC119, PRMT2, ATP5MC1, BEX3, UBASH3B, NONO, GTF3A, TNFRSF19, MACROH2A2, ADCYAP1R1, RPS26, FAM234A, PPIL3, FAM111A, NME1, EXTL2, PDCD7, PRDM10, PRTFDC1, NBL1, ZNF90, LRRC47, THY1, G2E3, COL9A1, SULT1A2, UBE2N, RRM2, SKA2, DEPDC1, PCNA, TOP2A, DCTPP1, RPL31, NDUFB2, XRCC5, TENM3, SRSF9, CKAP4, ANKS3, RPL18, RBP5, FOXM1, KIF20A, ZFP36L1, GMDS, AP2S1, SOBP, PSMC3IP, CKS1B, OIT3, TBCD, TMEM163, MCM3, RPL5, RPL26L1, S100A11, GINS2, LUM, NOP10, COL5A2, MDK, BARD1, SLBP, FBXO17, MELK, PRCC, CRABP2, MRPL52, KIF2C, REST, TENM2, GMNN, CSTB, PKMYT1, ALDH1B1, AP2M1, PPP1R7, NAGA, VEGFA, YTHDF2, HMBS, KRI1, RTL9, RGS3, RPS24, IL34, OGFOD1, MOV10, CENPP, FANCD2, CHD1, LSM3, RAC2, CHTOP, CMTM3, JUNB, CDCA7, PMVK, JCAD, ATP5MF, MRPL43, BIRC5, ATP5F1A, NUP155, USP51, CCT2, CACNA2D3, FAP, ATP5PF, EGR1, ICMT, RMI2, RPS5, CRELD2, CLSPN, KHDC1, MYL6, CDC20, MEOX1, ASPN, PHF19, TCEAL5, SMIM30, SNRNP25, PLEK2, ELP4, NOPCHAP1, MYOM3, PPP1CA, HELLS, UBE2C, TBATA, CENPM, POGZ, NAT10, LPIN1, PPAT, CCNE1, MRPL22, PYROXD2, TIMELESS, MKI67, ARGLU1, ZHX1, DMRT2, GHRH, USP1, PAX8, FRMD4A, HMGN2, CYREN, PRICKLE1, ZYX, HBA2, DYNLL1, NUDT16L1, CHSY1, ZNF711, METTL1, SNRPE, ACOT8, CCDC137, SPX, KIF26B, UQCR10, SHCBP1, TCF7L1, RPS7, HDHD5, CENPK, ZC3H13, SFRP2, SPC24, ISLR, BTNL9, RBBP8, ANAPC11, PTP4A1, UBB, PAX1, AKR1B1, CDC42, RPL10, UTP14C, S1PR2, PHF5A, DZIP1, ATP5MG, SRP72, SLC25A10, ZNF346, LGALS8, COX7A1, NIPSNAP1, AP3D1, LAMP5, NFRKB, DLL4, ALKBH4, FBXW7, PDPN, TP53I3, DPP6, TMEM97, SELENOV, ARID3A, SCUBE1, RPL36, WDR59, CNTNAP2, MDFI, DNAH5, ISM1, DERL3, PNMA1, ERCC2, NEDD8, LATS2, ADNP, CDCA5, C18orf54, DEK, RDM1, RPS4X, SNX22, PRKAA2, ERI3, EVA1A, ARL4D, DHFR, FGFR2, SRRM1, U2AF2, ADSL, SLC43A3, ITSN1, SUSD4, DOCK8, PTRHD1, PIGU, GARIN5A, FAXC, CD63, KIAA1549, SRGAP3, CSNK1G3, CALR, SNX32, RIC1, DNAJC8, ANKRD40, ZNF354B, ELOVL6, EPN3, SERPINH1, ANKRD11, RPL13, ASPM, FBXO5, TRIM27, SYNCRIP, GPX7, PXDN, KIF18B, NPM1, MCM5, CBX1, TOR2A, RPS27, NUP93, EPHB6, SPC25, UTF1, RNH1, TFDP1, POLR2A, C22orf31, HMMR, SLCO2A1, FYB2, CALM3, ZNF793, TIAM2, NFKB1, HNRNPM, NF1, PDIA6, RBM17, LARGE2, RANBP1, PLPP3, CENPE, EMILIN2, COL4A1, ERGIC3, PARP2, NID1, CAND1, ARMCX6, MKS1, PGAM1, CTNNAL1, VPS35, MESP1, VRK3, PCDH19, SPRED1, BNC2, RPL7A, CKAP2, EIF4A1, ZNF625, RPL34, CCNB1, BRCA2, OXCT2, RPS16, H2AX, RDH10, NDUFAF8, CCL2, POLR2F, DYNC2I2, B4GALNT3, SLIT3, OGG1, FUCA1, OAF, RBM3, LYPLA2, EIF3L, ABI2, NOP56, DSC2, NBPF14, CCDC171, RPL4, PAG1, PLIN3, MRPL11, RPL3, RNPS1, SMARCA1, APRT, IRS4, SAE1, MIS18A, H2AC12, POLR2G, B3GAT2, MCM7, CDK5RAP2, PRMT5, XRCC6, TEDC2, ATXN10, HNRNPU, ISYNA1, MILR1, FNIP2, FANCG, ARHGAP21, PTTG1, YME1L1, CKS2, CPSF1, ABCF1, RPL9, GART, APLP2, SLC38A1, RPS12, LAS1L, ARHGEF26, TYW1B, ZNF724, HYLS1, NUSAP1, DDIAS, ZFYVE21, MCM6, ADA, FAT2, LSM14A, GEMIN5, SRRT, SEPTIN7, INCENP, GADD45GIP1, CHRAC1, SHMT1, AGPAT3, SMAD3, EPHA1, LPCAT1, PKNOX2, RRP15, COL6A3, BRINP1, COPS9, COL6A2, MCM2, CSF1, ARID1A, CDH13, RAB34, VRK1, VWA2, CBX3, ZNF580, WEE1, ALDH1A1, PKM, BOLA3, FAM107B, OLFML3, IGDCC3, ADD3, TRMT112, TRAP1, RWDD2B, EDF1, APOM, MYBL2, PRSS16, SMYD2, BCHE, DSCC1, POP1, SH3BP1, KAZALD1, COXFA4, GTSE1, PKDCC, LY6H, PRSS8, EFEMP2, RACGAP1, PSMB5, RACK1, PIMREG, NAA38, SCN4B, UBE2E2, RPL29, TIMM13, CWC15, LRTM1, DYNLT2B, ARHGEF40, LAMA1, CHMP6, COL27A1, NKAIN4, CDCA3, PSMB6, SLFN13, PHPT1, MYO1C, KNSTRN, PBK, HSPA12A, PPIH, MRPL51, YDJC, POLA1, ANP32E, COL4A5, ADAMTS18, LYAR, COL5A1, ZNF519, SNX5, LMNB1, RASSF10, KPNA2, PSMB7, CCN2, SMAD5, FKBP10, RPL11, NDC80, RMDN2, TRIM59, ZNF703, TUBB, OGN, MYO3A, GLB1L3, GALNT9, GABRG3, ZNF618, MTHFD1, RPS18, LAGE3, CD320, CLPX, MARCKS, COX20, GAL3ST3, BRMS1L, KIF14, COMMD4, MRPS6, GPX1, COL4A2, STC1, NENF, FOXN1, BUB1, PSMD11, AUNIP, TPX2, THBS1, E2F7, HS3ST1, PPP1R3G, SPESP1, FAM229A, SRGAP2B, PEAR1, GPHN, TUBG1, SNRPB, PPFIA1, MORC4, MSH6, UTY, ROR1, PTGFRN, NOP58, TCF7, NDUFB11, RBBP7, MYH8, PLA2G12A, NHP2, CNPY4, MRAS, RPL8, ADPRS, NUBPL, PEMT, SRPX, WWC2, TSPAN6, KCNJ14, WDR76, SOX11, TSC2, CXCL12, SNRPF, MASTL, MEA1, RBPMS, ATAD5, DCLRE1C, SRSF11, CEP55, RPS20, GCHFR, NUDT1, TSPAN4, TIMM8B, OSMR, GALNT11, PTPRT, SH3PXD2B, LRRC2, TOMM34, MOCS2, FLNA, CDK4, FAM161A, POC1A, HAUS1, SMAP1, RCC1, FEN1, AURKB, QSER1, IFT140, C1orf54, CXCL14, SNRPD2, NDUFA11, HIRIP3, RPL19, EFNA5, EIF4E, DNPH1, ARHGAP11A, POLR1G, GPR160, SMIM10, UQCRQ, KCNQ3, LHFPL6, PHYHD1, MYADM, LIG3, ATP5MC3, IMPACT, CAMK1D, C1QTNF12, WSCD1, TMEM160, GJB6, CENPU, AMT, KAZN, ELAVL1, COA3, PDLIM7, PHGDH, KIFC1, RFT1, KPNB1, ZCCHC17, NOLC1, CMSS1, SNRPC, USP46, CCNA2, CHD7, HSPA5, NME4, HNRNPH1, VWCE, SPARC, ZNF695, PGLS, TK1, NBEAL1, CERCAM, DEGS1, SLC7A10, DONSON, TTC3, ERLIN1, SLC25A11, MGST1, MRPL14, XRCC2, TIMM10, CDK1, GSTCD, RASSF1, H1-4, CCHCR1, COL6A1, WDR77, CCN1, POLD2, SND1, H1-1, ITGAV, DUSP14, VPS25, RPS15, ERCC1, FLVCR2, HNRNPD, GADD45B, POLE4, SMC2, GOLIM4, TMPO, SLITRK2, TXNRD3, ZBED2, NCLN, SEMA5A, H1-3, HSP90AB1, LMO3, TMEM223, LILRB3, SLC7A1, STRA6, TGIF2, BCL9, SELENOH, RSPRY1, CCL25, PSMA7, GATD3, KRABD1, TTK, ECT2, RPS9, MYO10, COX8A, FLRT2, HSPA8, LSM5, CTNNBIP1, ADAMTS2, SRM, NTNG1, CHCHD2, CASTOR1, ZSWIM9, IQGAP3, HMGB2, RIPOR3, POGLUT3, TYK2, SREK1, IGSF3, FDX2, DCAF12L1, CALM2, RAI14, MEST, CFAP90, XRCC3, DBP, KIF23, PHEX, CEP83, STOML2, SRSF3, ITGB1BP1, CNTFR, TERF1, EXO1, TARBP2, SYNDIG1, PDE9A, SUMO2, ARMC6, FAU, PKIA, NFAT5, RPL10A, HEPH, ELOB, LGALS1, FOXP1, MPI, IPO5, BRD2, FMOD, ARHGEF10, LDHB, PKP4, RPL41, IKBIP, ENSA, HBZ, APEX1, SWI5, SH3KBP1, CHST10, CDC25A, SMG6, POLQ, UROS, HBA1, TENT4B, MRPL37, AMER1, ZNF280B, ALS2CL, YEATS2, ZIK1, NCAPH, CDH4, ITGAE, UBE2T, RPSA, IP6K2, POSTN, VCP, RAB3IL1, POLE2, FAM169A, BMPER, RPS19, KBTBD11, CTCF, FABP5, ZNF730, PHACTR2, PCDHGA12, CDC25C, PCYOX1L, IL31RA, DCBLD2, SLC41A2, CAPN2, BSG, RPS13, PRSS21, LMNB2, IER2, RSRC2, TGM2, ETNK2, STAC, CLVS1, KREMEN2, TRPM3, EDNRA, NAP1L1, POLR2L, RFC4, TMEM131L, KNL1, MVB12A, SET, HSPD1, CCSER1, C12orf43, NDN, RPLP1, SFPQ, FAT1, NBPF3, DKC1, MAP7D2, SMO, ACAT2, MRPS34, EDARADD, PASK, SSRP1, BCAS4, TCF24, RBX1, H2BC9, PLXDC1, PPDPF, BACE2, PPP4C, ANGPT2, NASP, PDGFA, CRIPTO, UHRF1, PSMB1, FBXL18, LUZP1, DNA2, HINT1, DENND2B, WRAP53, TCEA2, LIG1, NDE1, LRRC17, NUF2, RBL1, UST, NTF3, TCERG1, KLK8, TARBP1, XPO1, SRSF7, NFIA, SMCO4, NT5C2, PABPC1, UBA7, CMBL, POM121, TMEM258, ACTB, VMO1, S100A13, COL1A1, SRSF2, DSEL, NUBP2, H3C7, KAT2A, RBM39, NELL2, ZNF814, DSE, PIF1, THRAP3, LIMS1, PMF1, CHEK1, CAPZA1, CDH24, TBL1XR1, RBM28, CSRP2, HACD3, RNASEH2A, PDGFC, NEO1, NTPCR, HMGB1, MRPS11, PTK7, HNRNPAB, GJB2, TROAP, CDKL5, MAPK4, CITED2, RBM25, BMERB1, PITHD1, TFPT, EIF1AY, OLA1, TPM4, TMEM106C, NPM3, RPL21, ALG6, NGFR, GPC4, HIC1, MTFR2, RPS6, NUCLEOLIN, EFNB1, TSPAN18, ROR2, NSD2, VCAN, TMA16, ANP32A, NRIP1, USP18, RPL27A, RHNO1, G3BP1, RPL36A, EPB41L4A, QTRT1, ATAD2, OGFRL1, CES1, CRISPLD1, SRSF10, TP53, SPRED2, RPS2, HMGN5, NUP62, RAD51, TOMM40, BRD3, NUCKS1, EIF2AK4, BCAM, ALDH2, SERINC2, FIBP, PDHA1, TRAPPC1, GEN1, CALD1, RGS19, RPL38, CDCA8, MAGOHB, LRRCC1, RAD51AP1, C11orf24, FBN2, NUDT5, PEF1, PAK1, ANKRD50, HDAC2, MRPS9, DUSP6, CNPY3, GPRASP2, RBBP4, E2F3, RAC1, ETV1, KARS1, PLTP, POLD3, PYCR1, GINS4, MND1, HOXA3, CFAP20, TLR5, CCDC102A, GCSH, SF3B5, PARK7, SKP2, TYMS, HDDC2, MMP2, RNASEH2C, CDKN3, TRIM14, PRPF38A, PLEKHJ1, PGD, CCND1, DNAJC22, RPS8, GUCY2F, FGD1, CDK2, PHF13, MMS22L, ADAMTS3, C1QBP, PCOLCE, SNRPD3, PPIA, BTBD3, LAG3, EIF4G1, FBLN1, NETO2, EGFLAM, KIF20B, PTPA, DNAJC9, SUB1, RPL35, SKA1, CLTA, PHKG1, PRAP1, CDCA7L, EXOSC3, ZBTB35, COL26A1, SRSF6, ESCO2, DECR2, ARSJ, PINLYP, DIAPH3, RAI2, ARSI, JAG2, NIFK, TRA2A, C20orf204, NOP16, HNRNPA1, SETD5, ASF1B, PHACTR1, CEP164, ARHGEF39, NRXN2, PFKP, H3-3A, GAS2, GNG11, ACTA2, CAPZB, CLSTN3, PXMP2, FAM111B, OST4, ENO1, MZT2B, CPNE1, PPP2R1A, INTS15, CDC7, ID3, PIKFYVE, NEK6, UBA52, DPY19L1, NLE1, LIMCH1, NRP2, RAB32, SRSF4, RPL37A, WASF1, SYTL1, TPR, SYK, PDZD11, RPS3A, EIF2B5, NREP, AMOTL1, NMRAL1, PDE7B, MAD2L1, MCM10, AP1S1, PAFAH1B3, SERF2, DDX3Y, CRTC1, BDKRB2, KANK2, SMS, MRPS26, ZNF442, GPX8, MROH8, HNRNPA3, COPS3, RBMX, FAAP20, ST8SIA2, TRIM45, ACTG1, ECHDC2, RPL26, DSG2, CXXC1, MSRB2, EGR2, INTS6, CXCL3, RAB42, C12orf75, RBBP6, CHTF18, RPL23A, AKR7A2, SHISAL1, SPAG7, HNRNPDL, C8orf89, CAPSL, CHLSN, TOMM22, REEP4, CKLF, CKAP2L, PLD6, RPL15, FLVCR1, CENPA, HAUS5, HSPBP1, H2AC14, GPR143, SCLT1, CDC123, GALNT2, PARPBP, PLAGL1, MTCL1, DMAC1, B3GALNT1, ROBO2, ATP5MJ, NLGN4Y, TRAF4, JAK1, NUP210, GALR1, EEF1B2, SMG9, FANCA, PTMA, PSMB11, BANF1, SPDL1, MRGBP, FSCN1, VASH2, COL4A6, TEX30, CASP2, SSH1, CSE1L, BAZ1B, MIMS1, HGH1, MAGOH, CENPW, TSN, HAPLN4, PRC1, HNRNPC, MN1, CD276, TLE3, TTLL1, ITM2C, ROGDI, RASD1, RPA1, P3H1, OLFM3, TMA7, UNG, TACC3, GPC3, WDR18, TIMM8A, POLE, PHF14, COL9A3, SESN2, GLI2, YWHAE, FUS, ID2, ZFY, NEK2, LIPG, SCX, NAV3, RRM1, FBL, MAPK1IP1L, ZNF395, TMEM26, CCDC88A, CCDC15, PRRT2, RPS23, ATP8A2, RPL35A, CCNB2, ITGA2, BASP1, ALDH7A1, SERBP1, DUSP9, CD99, CRK, OAZ2, FANCB, AGO3, SF3B2, LTB4R, ELFN1, MORF4L1, NRM, AP1M1, CDCA2, DEPDC1B, RPS4Y1, LUC7L3, TCF19, RPLP0, STAU2, SGCE, CHST15, CCDC80, SNRPG, TXN2, SLC46A1, EIF3F, CCDC8, UQCC4, DLGAP5, GAMT, DLK2, ILF3, MPDU1, ZNF462, MAGED1, PELP1, PFAS, UBTF, PYCR2, NUP188, SCN2B, CARD11, CEBPD, NEK1, SMC4, SAMM50, H4C3, LRRN3, STRADB, MRPS14, ANLN, FARSB, VWA3B, CBX5, NCAPH2, FBN1, GPC6, COPS6, PLK4, LTBP1, CYC1, ERICH3, TUBA1B, ZNF367, GGH, HADH, FBN3, ATP11B, RSL1D1, CHD3, DSP, PRDX2, N4BP2, CHAC2, SCN2A, CFDP1, CASP6, ANXA2, TMSB15A, NFE2L3, NXF1, RPS10, TDRD1, CEP78, ABL1, ZNF469, RBM4, RPL22, RAD54L, SHISA2, MBOAT7, PRPF40B, ALDH4A1, FAM216A, LSM7, LIMD2, SULF1, ALCAM, CHEK2, DTL, TUFM, BUB1B, RCAN1, NEIL3, BRCA1, SYCE2, IRF1, TIMM50, BCL2L12, DTYMK, ORC1, SNRPB2, SAR1A, LIFR, BCL7C, RALBP1, KIF11, SLC46A2, ZMYM3, B9D1, SLC39A10, HSPB8, CCNF, KIF22, AAMDC, RPGRIP1L, TMEM18, COLGALT1, DIAPH2, RNF20, TIAM1, CXXC5, MTUS1, ATP5PB, PRPF38B, APBB2, CCDC18, HRAS, CNRIP1, BMP7, MUL1, CHAF1A, ERH, IL27RA, DSN1, ERAL1, BTF3, SLITRK6, RPL27, ENOX1, PSIP1, MIX23, CHD4, CIP2A, HNRNPR, AGO2, UNC5B, SH3RF3, PTBP1, FRMD4B, RBM4B, FAM53C, BRD8, EPHA6, DACT2, CACNA1C, SUPT16H, IFT22, C21orf58, EBP, RFC2, METTL26, KHDRBS3, HSP90B1, KCTD1, RPL28, CENPN, PIK3R1, GFUS, NTF4, NID2, ZNF85, CITED1, FANCC, RAB4A, VARS2, PRKG1, IL1RAPL1, RPLP2, MRPL48, ZWINT, ZNF311, AK4, CTBP1, MRPL12, AMBRA1, TRIP6, PRR11, C22orf39, CORO1A, CDK10, SMAD9, EDN3, XXYLT1, LRRC75B, CDC37, CST3, NAB2, FAM163A, CHST14, GINS1, TMEM131, CACNB4, CHAF1B, TRIP13, XRCC1, AURKA, DLK1, PDPR, CEP170, TMEM138, RABEPK, SGO2, HMGXB4, HJURP, RPS25, COPZ1, UQCC2, EIF4G3, SLC25A39, RPS14, MAST4, RPS17, COL3A1, SLF1, SH2D4A, SRPK1, GPATCH4, SNRNP70, ZNF714, LRRC4C, CPSF7, CDK12, MYCN, SACK1D, CFL1, TGS1, ARPC2, FAM20A, CDC6, SPOCK3, LOXL1, MRPL55, PEG10, ZNF827, TXN, LYRM4, PSAT1, INPP5F, ATP10B, FUOM, TEX10, GTF2H5, ZNF22, RPL14, SLC14A1, AHDC1, SKA3, POGLUT2, PAXX, SNRPA, PNN, UBE2L3, PCNT, HILPDA, PPCDC, TRIO, HSD17B10, ATP5PO, SPMIP5, CDT1, KCNJ5, H3-3B, PDLIM1, CKAP5, DSG3, PPIB, RPL39, KYAT1, CENPH, RBMS3, DGCR6L, PSRC1, ILF2, CCT5, GAPDH, GPR161, C1R, RFC3, THSD4, GPRASP3, CARM1, HNRNPK, SOSTDC1, RARG, CHST3, SLCO5A1, MRPL24, RNF187, HNRNPA2B1, MNS1, POLR1H, CENPI, H1-5, YBX1, HSD17B8, BRIP1, DNMT1, KIF18A, TICRR, LDHA, DNMT3A, FKBP1A, IFI27L2, MSH2, SAC3D1, NBPF10, PAQR4, ANP32B, CCDC28B, VIPR2, OIP5, PAICS, TET1, U2AF1, AJUBA, AFMID, P3H2, PFN1, RPA3, NXT1, HOMER3, CNIH3, PTPRD, CAMSAP1, NFKBID, RIOK1, CHRDL1, WIF1, SIVA1, RPS27A, PSPC1, SMARCB1, ARHGAP11B, EME1, TELO2, NDC1, PCLAF, PFN2, MXD3, KCNH7, DRC11, SLITRK5, ID1, BUB3, WDHD1, NUTF2, FANCI, ZNF726, PSMD7, ENO3, CLSTN1, HAUS8, TRA2B, PABPC4L, LBR, ZC3H4, TSEN54, PGAP1, CDC45, DACT3, RPP40, FREM2, CPXM1, ACIN1, PRDM5, PCSK6, ECHS1, RPS29, MRPL9, FGFR1, HTR2A, KIF15, HMGA2, CCND2, POLG2, ACOT9, MRPL16, ZNF608, HUNK, KDM5D, ATP5F1E, RPL18A, SNX30, PHB1, NFKB2, GGA2, ERAP2, MRTO4, BCL11A, RUVBL1, GALE, MLST8, USP5, C1orf35, NCAPD2, MZT2A, SPATS2, CLEC1A, ENDOV, ASH2L, CLEC11A, APP, EXOSC7, LSM4, LSM2, MRPL2, BLOC1S4, APLNR, POLR3H, SPTBN1, SULT1A1, GOLM1, SSBP4, SPAG5, SNCA, BRK1, DR1, TSC22D1, QPRT, HNRNPA0, STMN1, CENPL, WDR74, PLK2, CAD, ITPA, MYL6B, ODC1, NCAPG2, ADGRG6, MFAP1, GTF2H2, SEC61B, TWSG1, ADGRG2, FAM229B, KRT19, E2F1, PRKAR1B, ETV5, PBX1, CARNMT1, RPL23, NDUFS8, KNOP1, TSC22D2, HBG2, RNF43, PTOV1, LANCL3, HAAO, EIF6, RPL37, RPS3, SUV39H1, MYH10, DBF4, UBA1, SCML1, DAB2, UQCRH, TRAPPC2L, CALN1, CELF2, PNRC2, H2AC17, RPL32, INTS9, PLD2, CCDC167, TRAIP, YWHAH, RBM14, PAK1IP1, PA2G4, ASTN2, SLF2, CCDC77, EPB41L2, REC8, SGO1, CD47, IMPDH2, MAGED2, FKBP9, SPEN, DENR, PDIA4, DUT, NFIB, AIMP2, PLD3, RGS12, OSBPL11, TBC1D14, EIF3A, CTNNB1, SORCS2, ERCC6L, PRPF19, CDCA4, PLK1, UGDH, DFFA, FSTL1, RPS11, TMEM14A, B3GNT7, COL17A1, RUVBL2, SNRPD1, SNRPA1, LSM6, WFDC2, PRDX4, SEPTIN9, ALKBH2, RFXANK, H2AZ1, CCDC34, SMARCE1, EIF4EBP1, UBTD2, CYP1B1, ZWILCH, SNRNP40, EZH2, CD164, BOC, PRPF31, UQCRC1, LAMC1, RPL6, TPD52L1, HMGN1, TAF6, AKAP12, BABAM1, GSTT2B, PCYT1A, EMILIN1, PINX1, PGM5, UTRN, HTATSF1, NCAPG, RPL24, PARP1, KIF4A, PHIP, PYCR3, S100A14, SIX1, RFC5, RAN, TCOF1, RPL13A, RPS15A, NDUFA3, RPL7, CALHM6, GPSM2, IGF2, TPI1, TIA1, PLOD1, ORC6

Column: 41467_2021_21346_MOESM6_ESM.xlsx-cTEC_hi-Unnamed_0
Caption: further define heterogeneity within the epithelial compartment, the three epithelial superclusters (Fig. 1d, Epithelium-1, -**2**)  Supplementary Data 2
Genes (1837): GPC4, NUDT16L1, MEAF6, U2AF1, BCL2L12, SNX30, IFI27L2, MFSD12, SUCLG1, TIMM22, EPHA1, SMIM29, FNBP1, COX7A1, TXNDC11, RBPMS2, ATP11B, TUBB4B, MKNK2, OXCT2, CXXC4, NDUFB6, FAM229A, SPP1, MRPL41, UBE2Q2, ACOT8, PTPRE, USP20, SNX17, POU2AF3, GAB3, SMAD5, CHMP4B, PLA2G12A, UQCR11, TP53I3, ATP5IF1, MRPL55, CCDC102B, FKBP2, CRIPTO, DACT1, ABI2, OPTN, D2HGDH, ZNRF1, LAMP2, IBTK, DUSP22, POMP, RFXANK, PGAM2, LDHA, MLXIP, PPP2R3B, TTC1, MALSU1, LYPLA2, PRAF2, TRAPPC2L, MAPK4, NDUFAF8, TTLL1, KDM5D, FOXS1, STAR, PEX14, UQCRQ, SFRP2, CNN3, HSD17B10, EEF1AKMT1, ENPP6, JOSD2, NAGK, GPC3, SSU72, MTHFR, TVP23A, ANKS3, COL27A1, VCAM1, CUL4A, COL12A1, CKAP2, WDR25, SPSB2, TRAPPC12, VPS25, C14orf93, GADD45GIP1, PTPRJ, ATP5PD, ZNF577, SLC41A2, CLIC3, LITAF, CHCHD3, IGFALS, IL15RA, PSMA5, POLR2G, SNX10, UNC5B, DYSF, PTPRT, RPS6KA6, SLC9A9, CCNF, ASCL1, FAM53B, UBA7, SIRAL1, RAVER2, PLA2G4F, NKAIN2, NDUFAF3, ANO9, C1orf122, GPATCH1, CCDC85B, GTF2IRD2B, OLFML1, CHL1, SH3BP1, CPT2, CNTNAP3, NAA38, COL1A2, DOCK1, SNN, MYBPC2, FAM20A, SND1, SEC61G, SERBP1, APOL1, CCDC71, SDHC, EIF4EBP1, ISG20, UQCR10, PRSS8, APTX, MTX1, CRYZ, SF3B4, CDH3, PRDX2, TPST2, ROR1, RBX1, NDUFA2, HOMEZ, DNASE1L2, TMEM163, CYP27A1, HACL1, ZAP70, HSD17B14, YME1L1, F10, NDUFB1, SNORC, KXD1, ELOA, PAPLN, TCOF1, TIA1, CKS1B, B2M, ERAL1, TRAPPC1, SGMS1, CISD1, ETV6, UVRAG, TYW3, MYL6, CYP3A4, ACTA2, TRMT112, PARP1, MST1, DMRT2, LRRC59, TEX101, PRMT2IP, RHOA, ILK, HLA-DMA, AZIN1, MCOLN3, EDF1, BEST4, WWOX, RGS12, MAP7D2, ANP32A, PTPRN2, STAT6, RAB39A, SLC25A22, PDCD1LG2, DNAJC5, MRPS11, NDUFA3, HNRNPC, SLC50A1, DGUOK, USP5, TAPBP, COQ9, COL16A1, PSMB6, TAP1, DPT, PSMB11, COMMD8, FZD5, AGPAT3, SESN2, PROC, RNF6, SIVA1, ACTR1B, ZNF883, TAF12, PDXK, ZCCHC17, ABCD1, PRCC, CMC2, GRINA, CALR, CD274, CALML3, GRN, EPHX1, REST, ZNHIT1, NBPF14, IGFBPL1, C20orf204, TCF25, STAT4, ENDOV, BABAM1, PREB, VAMP7, UTRN, JAK1, CDK8, THY1, IRS4, BRK1, PLXNA1, DRAM1, ARL16, GATD3, FKBP1A, ARF4, OAZ1, ATP4B, ST8SIA2, ZNF230, CXXC5, CEMIP2, COX4I1, PSMC3, GADD45G, HYOU1, EDNRA, HSPB8, SPATA25, BBLN, HYAL3, MRTFB, TUBB, LY75, NOP58, IFT43, COX14, C6orf62, MAP4, CPXM2, PRPF38B, SNAPIN, OXCT1, ABCA3, S100A14, TMEM263, PHF5A, PEF1, ME1, MRPL57, ADGRD1, ATOH8, CTSV, PRAP1, CCDC186, COMMD3, PPIA, YPEL5, MRPL14, KBTBD11, SLC6A3, FRAS1, RTN4RL2, PDIA3, SOD3, ATP5MG, GPR137, IGF2, ERI3, SPART, FLCN, IL34, TNFRSF17, PLXNA3, GARIN5A, TBX3, CYB5R1, AP2B1, TBC1D14, ZNF771, KRT5, ROGDI, G6PD, UBE2E2, DACT2, STARD10, BNC1, SMYD3, RHBDL1, ADAMTS17, HLA-DPA1, DRAP1, MDK, MAPKAP1, KCNJ5, ELOB, APOBEC2, C16orf95, C22orf31, KRTAP19-3, JAZF1, COX20, PCCB, GMDS, FZD8, ARID1B, DAP3, ACSS1, LAMTOR2, QSER1, WIPI2, ATP5ME, PTTG1, DYNLT1, C1QTNF2, ACSL5, RPS4Y1, HBG2, MGST3, ADA, PSMA1, PELO, HTRA2, DIAPH2, EFNA1, SLIT2, TH, TSR2, STEAP2, SH3RF3, PLPP3, EPN3, GSDMD, ANKFY1, IQGAP2, GMNN, URM1, AJUBA, PPIF, COPE, GPHN, UBE2L6, FARSA, ECI1, UST, TMEM70, ANXA7, NFKB1, TSLIG3A, ANXA2, BCL9, FAS, RAN, TMEM223, HMCN2, ATP5PB, ZFYVE28, SEPTIN8, RRAS, FDX2, LEPR, PKDCC, MSRB2, HDHD5, TMEM255A, EPB41L2, MRPL3, PGAM1, COXFA4, COX5A, ADGRG6, MCRIP2, APBB2, ARHGEF3, MOCS2, CCDC74B, GOLM1, SNAP29, ELOVL6, ASB9, PSMB9, KCNQ3, ZNF385C, RPS15A, DYNC1I1, LRRC10B, P4HA2, PHPT1, VIPR2, MAGED1, LSM3, DCTN6, CRK, DOT1L, C4orf50, SEC61B, NXT1, RAD23A, CYC1, THAP7, COL8A2, H2BC5, CRTC3, HMG20B, IMP3, MTRFR, FABP5, NDUFA8, HNRNPA0, CCND1, CAND1, TSC2, PSENEN, CHD4, THYN1, PDE6B, SERPINF1, DHRS7B, SETD5, PEX39, PIM3, PRSS36, KLC3, PSMB3, PPP1CA, NTRK1, REX1BD, RPS20, SELENOH, SLC18B1, AFAP1L2, ALDH2, ADGRB2, GSTT2B, ALCAM, RRAGD, P4HA1, HSPE1, RILP, SMUG1, EXOC3L4, CCDC8, MAP1LC3B2, CHMP6, CSTF2T, HDAC4, SUDS3, HSD17B1, IFT38, TMEM235, GUCY1A1, PTMA, LIMS1, CLTA, RPA3, ADRM1, PLD6, CRELD2, PNMA8A, HMGN1, TRIM16, SMAP1, GTF2A1, PTCRA, PANK1, RTBDN, PLAC9, AAMP, TRAF3IP3, ENO1, GCSH, ATIC, CLVS1, DNMT1, TUBA1A, KCNN3, TXN2, NDE1, SLF2, CKAP4, NSMAF, LSM1, PSMD11, GAS6, LHFPL2, ABTB3, RIPOR2, GPT2, CD164, RAB42, COX5B, UQCC2, COX7A2L, MGRN1, SLC16A14, DCLRE1C, RELB, UROS, MFAP5, LHCGR, DLGAP2, SRA1, PUF60, DDR2, TIMM17B, JCAD, COX7A2, MXRA5, NFKBID, CNTNAP2, KIAA1549, CDIPT, NUDT19, CYB5D2, DLK1, BCCIP, TXNDC9, MORF4L1, PEX11G, PAX1, TCEA2, VAPA, SCN2B, PGP, PSMD7, SNRPE, KCNC3, ROBO2, DDX3Y, CNTFR, MRPL27, CFAP410, SLC10A3, COX6B1, SCX, THBS2, GALNT2, ENPP3, NIBAN1, FAH, PYCARD, HINT1, HBA2, CAMKK1, ALDH1B1, TFPI2, TTC3, MAPKAPK2, NECAP2, RCCD1, WDR18, FBXO7, PIK3IP1, XPOT, WDR59, TJP2, RASEF, ATP6V0E1, IRF6, NBPF20, ARHGEF12, IRF8, NUPR1, AKAP12, TZMP1, TOLLIP, ARMC10, CAPZA1, ELAVL1, FAM50A, ATP6V0D1, MPV17L2, HACD3, HS3ST6, EMILIN2, POP1, ATOX1, GPC6, TTYH2, HLA-DRA, YWHAH, G6PC3, TAF9, LSM2, NR2F1, SPIDR, VPS35, FKBP14, UBD, LSM10, SLC66A2, OST4, PYCR1, NDUFS5, CCL5, USF3, TMEM242, ADM2, SPARC, UBB, ARL6IP4, SEMA6D, SPNS1, PALS1, COX17, MPC2, WNK2, SSPN, EMC4, DRC11, RABIF, NOL4L, CXCL14, CSTB, RHEB, SMG9, CNKSR3, PFN1, HIC1, TLN2, MRPL36, UBE2L3, TIMM13, PFDN4, MRPS14, RRAGC, FECH, KCTD1, ZNF580, ARHGAP42, CST4, ATP5MJ, DPCD, ZBTB25, GPLD1, XPO1, CBX4, MIX23, DPP6, TYMP, PSMA2, MYCBPAP, FZR1, SLC15A3, RETREG2, MYDGF, UBL5, FNTB, PSME2, HAO2, SMG6, PTPRF, ACP2, ASPSCR1, ANKRD33B, PLAAT1, PSAT1, AMOTL1, PPFIA3, SCARA5, GNG11, UQCRH, HAUS8, RPP40, PDZD11, CHST3, BLVRB, TOR2A, CLMP, NEDD8, TMEM191C, MED15, KCNJ8, PIAS2, CMTM3, MPV17, MMP16, MCM4, PMVK, FRMD4A, DZIP1, ARHGAP28, HAGH, EHBP1L1, MRPL22, CDC42EP5, MAST4, CYP26B1, NDUFA11, RPL31, SLC66A1, TAPBPL, UBFD1, COX7C, TRIB1, L3MBTL2, SERINC2, PLD3, CAPZB, CCDC144A, GUCY2F, DNAAF5, FAM169A, NBPF10, ARL2, IDI1, CBX6, CAPSL, PTN, MYO1C, ETV1, COX6A1, PTPRD, CLTCL1, APEX2, PLEKHH3, PRKAA2, CD1D, ZNF280B, COA6, GGA2, KLHL5, NUDT16, PSMC1, PRELID1, SERF2, CHEK2, SLCO2A1, COG2, MOV10, GLB1L3, MPZL2, IRF2, RALGAPA2, TRAF3, BCHE, PSMD14, FAM181B, PRSS16, TMC8, AKR7A2, LOXL1, CCL25, ALDH5A1, SKIC8, NDUFC1, LTB4R2, SLC30A7, POLDIP2, PSMB10, NPLOC4, PGK1, VARS2, SYNM, PDHA1, TLCD1, DGLUCY, INPP1, OAF, DMAC1, APBA2, ZNF469, SUSD6, AKR7A3, ZC3HC1, IRX6, STX4, EMD, CA8, NIPA1, ACADVL, STAU1, MRPS23, APOO, TNFSF13B, ATP5F1B, ANAPC11, MAF, ATP5MC1, MEST, PSMB7, RBFA, KIAA0930, LAMP1, SPOCK2, POMT2, AGMAT, PCDH17, NOTCH2, TIMM8B, SNX29, LYRM4, HSPA8, NPFFR2, TIMM10, UBE4A, PLTP, GABRA1, CRABP2, HLA-DQB2, TLCD3A, MAP3K11, MAFG, ARHGAP21, PLP1, EVA1A, F2RL2, SRPX, METTL26, MRPS18A, HCST, APP, LRRN3, HIPK3, TP53AIP1, SYNDIG1, ZNRD2, SNRPG, FOXR1, SH3KBP1, MMP2, CD40, FLNA, MRPL20, OLFM1, TLE3, MITD1, PLEKHF2, NDUFA9, MRPL24, SDF2L1, PRRC2A, MOB2, DYNLT2B, TNFAIP2, MRPL52, GAMT, PSMD13, SYNE1, HLA-DQB1, ASIP, PCBP3, EXOSC1, TBATA, ZBED2, ZNF442, RTKN, FBXW5, UBE2D4, UCHL1, ZNF581, ETNK2, SQSTM1, IQSEC3, CASP9, PKP1, SNAPC5, NINJ1, UBP1, B3GALT5, COX8A, RNF213, NDUFV3, MPDU1, ORC6, CLEC11A, MTUS1, GFOD1, POLR3H, HIF1A, MED21, ADGRG2, GALE, EBF2, ATP6V1E1, USP9Y, FAM107A, COX7B, RITA1, ELL, SRSF9, SNF8, FAM120AOS, MRPL12, FTH1, CCDC106, REXO2, ELAC2, EHMT1, PPP1R2, RPS17, BAHD1, PPIL1, ATP5MC3, GIPC3, COL5A2, GIPC1, FGF7, DOLK, HAPLN3, HGS, DNPEP, TOR3A, GTF2IRD2, CACNA1C, NRP2, M6PR, SLC22A23, MAP3K2, N4BP2L1, HBA1, KEAP1, KDM6B, ARL6IP5, IL32, ELP5, ADRB2, FBXL15, TARBP1, HMGCL, RPTOR, STARD9, BNIP3, SH3PXD2B, IFT25, BASP1, RAC1, ALKAL2, PSMD4, BCL2L13, PLAAT4, MED11, CLN8, COA3, RWDD2B, SPATS2L, BLOC1S4, CCDC171, SMARCAL1, SPINT2, ZFP36L1, KLHL20, LUZP1, PLEK2, LSS, S100A16, RIMOC1, GABRA4, RCL1, KSR1, H2AC6, PIN4, PLXDC1, MAST1, SHROOM2, VCF1, UQCRFS1, BEX3, LAPTM4A, NKAIN4, IFI35, HMBS, HLA-DRB5, JMJD4, SOD1, PIEZO2, TIMM8A, HLA-DOA, GGA1, BCAS4, PHLDA3, RHPN2, FBLN7, PSMC4, MTCL1, KARS1, PLCXD2, KLHDC8B, NRIP2, TXNL1, MBOAT7, CLEC2L, TMSB4Y, GABRB2, TMEM131L, IGDCC3, SPRYD4, NDUFS7, SPESP1, SHISA2, NDUFB5, MEN1, BOLA3, PNRC2, CEP290, CCNE1, COX4I2, ETFA, RPS7, MANF, S100A8, PPIB, NAGA, DDX11, NEDD4L, MYO3A, ZSCAN1, BMP7, FAM163A, NPM2, RGS9BP, RBPMS, PET117, DPM2, RELT, SPCS2, FAAH2, CHST15, COL6A3, PPP4C, NEURL3, SNRPC, ATXN2, TCF7L1, RPS24, RPA1, CCDC80, BANF1, RBKS, PPP1R7, LGALS8, HLA-DQA2, LSM6, BDKRB2, TBXA2R, TIMMDC1, PDLIM1, LRRTM2, TMBIM6, ATP5F1C, EIF4A1, UNKL, LENG9, SEC22B, RAB6B, SNRPD1, RAB3IL1, LARP1, CCDC167, ERAP2, NTF4, LRRC41, CHD3, RPL27, SERPINE2, KCNC4, SPPL3, MXD4, PRMT2, GLI2, PPM1A, ZMYM3, SCO2, ITGA5, TBC1D2B, PRTFDC1, RXRB, VSTM4, GPR161, RIPOR1, CALM2, RBM42, SYNE4, NDUFA6, SH3BGRL, PSMD8, PLOD2, AP1M1, NDUFB7, DNAJC30, PCDH18, BGN, BTN2A2, ACO2, TERT, ATP5F1D, COL6A2, RNF207, CYCS, NEURL2, NDUFA1, SORBS2, EXOC5, FAM89B, PAQR7, SYTL1, RAB22A, RIPOR3, GPS1, TENM3, PLCE1, EYA2, CLTC, TMEM141, SMOC2, ATP8A2, RASD1, PSMA4, PFN2, CUX1, NUCLEOLIN, RPA4, LDOC1, LRRC4C, DNAJC15, TASOR2, DGAT2, ALDOA, MED10, DIPK1A, SLC36A1, PDE9A, ATP5F1A, PTOV1, EIF2B2, VMO1, AKR1B10, DNAJC11, PSMA3, MGMT, EIF4E, RHOC, DYNLL1, KLHDC4, PPID, PSMD2, GAA, KIF12, DOP1B, KNDC1, RASSF5, WDR77, NIF3L1, MICALL2, XKR4, CALHM6, MNAT1, THRAP3, HSPA4L, SSC5D, MYO18B, CLIC6, DNAJC13, PBX1, WARS1, UTY, DDT, PTGES2, MACO1, CNTNAP3B, SLC35F3, TMEM11, FBXL5, PLEKHJ1, KIF16B, STOML1, TMSB10, SF3B6, PITHD1, GRID1, NDUFAB1, ZFAND2B, LUM, FGF11, PCYT1A, CLN5, EMILIN1, HLA-DOB, SNX22, VCP, C11orf71, COMMD5, MCUR1, PAK1, MST1R, CREM, LAGE3, NDUFB3, LSM12, PTGER2, PDZRN3, WDR1, CDO1, NEGR1, XYLT2, SYK, PPP2R1A, BRCA2, FAM229B, FREM1, TMEM26, SMARCA4, GCLM, SRGAP2B, ERAP1, ITM2A, CD63, TAGLN2, ARPC2, PLEKHB2, CHCHD2, KCNQ4, TRA2A, C12orf56, CACNA1B, STIP1, NRIP1, PEMT, PDE6G, LACC1, INPP4A, BUD31, ADPRS, AGBL5, TSC22D2, ARHGAP4, HSF1, DNAJB11, TMC6, PSMD3, HSDL2, ATP5MK, TP53BP2, MIDEAS, RAC2, TGIF2, ADCY3, TUBA1B, HLA-DMB, POU2AF2, ATG3, DEGS1, RNF217, APBA3, AIFM1, H3-3A, COLEC11, LTB, MDH1, MRPS15, RBP5, SOX6, C5orf15, CCDC150, CCDC34, GLIPR2, WDR41, IGSF3, DUSP14, ZNF570, GPBP1, PTK7, CDIP1, RNF43, DLC1, CDKL5, POLR2C, APOBEC3G, S100A13, MARCKS, ALG1, SUB1, USP51, FIBP, MRPL32, POLR2L, CCDC137, SLC19A3, NOP56, PRDX5, ATP5MF, ODC1, RWDD1, PODN, EARS2, SLC6A8, BAD, SCN4B, TCAF1, PNCK, PCNA, PAG1, IL17RC, TXNL4A, NDUFA13, KCNIP3, GNG12, CASTOR1, TRAF4, TRAPPC3, SHARPIN, FBN1, NETO2, GCHFR, SLIT3, ATP9A, SDSL, EMC6, FLOT1, ELN, DGCR6, COPS4, PSMB1, LARP6, TBCA, PTRH1, EIF3I, SSBP2, MRPS33, KLF10, CACNA1I, FKBP6, NDUFS3, PGLS, C11orf68, SLC43A2, NLRP7, HPGD, FAIM2, ABRACL, IL15, VWCE, CTNNBIP1, PCSK6, CD3E, APOL2, ACOT7, NHS, ENPEP, ANKRD22, APRT, COPS9, ASPN, MEIOB, RALA, LARGE2, LAMTOR1, AKIP1, AK4, CIITA, CNPPD1, COL5A1, TRIP6, TMA7, ICAM1, TXN, ENSA, PDIA6, CELF2, CHMP1B, EPB41L4A, TET1, TUBG1, PROCR, PLGRKT, POSTN, C11orf16, MFAP1, TECPR2, UNG, CCR10, SLC17A8, DCUN1D5, RTCB, CAMSAP1, ACVRL1, ARPC3, ZFYVE21, COX6C, MRPL16, DSC2, QPRT, PLCD1, HSPA5, CACTIN, PIKFYVE, CEP78, EIF1AY, PGD, NFKB2, PSMB5, ARHGEF10, SPG21, NUP214, DLD, C11orf58, RBM25, SLCO5A1, ITSN1, COL17A1, SHISA5, CAPNS1, ENAH, NPNT, C9orf78, NUP210, BCAP29, PEDS1, GPR153, HBZ, DSP, NUP42, CST3, PTGES, AFMID, IGDCC4, MYCN, PRKCZ, PGBD5, DYNLL2, MVP, IRF1, TPBG, SMIM10L1, NEU3, LNPK, ADAMTS12, ECHS1, ATG4B, FBXL17, DGCR6L, RSAD1, KRT8, PSMB2, PDIA4, PTGFRN, SLC9D1, NUP93, DNAJC8, LIMCH1, CHD6, ZMAT5, CLIC4, GLRX, TRIP11, ITPA, DHX29, ANGPT1, BTNL9, DCBLD2, ATP5F1E, SCN7A, MMP24OS, OXLD1, SYNGR2, TTC22, CBX1, BIRC3, RAG1, ACHE, AMN, RND1, ARHGEF40, PDLIM7, HMGN3, MROH8, CSMD3, CRELD1, TNFAIP3, PEX2, KCNE5, RRBP1, ANGPTL2, ATP5PF, PARK7, HLA-DPB1, FOXN1, PRKG1, NSFL1C, STAMBP, CXCL12, GPN2, ROMO1, APLNR, SERPINH1, KIRREL2, CD3D, NCBP2, FMOD, DNAJB6, FAAP20, TRIO, CDH4, GTPBP8, ANKRD45, CDC42, HLA-DQA1, RIGI, CFAP90, UTF1, NTNG1, CINP, PITRM1, GEMIN7, PLIN2, ADAMTS2, FLVCR1, TMEM191B, GEM, NFE2L3, GXYLT1, PSMD6, NXT2, NDUFS8, GTF3A, PSMA7, TMEM192, CTSK, FYB2, ZNF324, ARLN, ZNF672, COPZ1, CHMP2A, DNASE2, DENND5B, BABAM2, RHOB, OGN, ZHX1, MICOS13, ICMT, RHBDF2, CEP170, CIAPIN1, PSMC2, CKLF, SPPL2A, STAT5A, SPAG7, RUBCNL, TPI1, BNIP1, MSMO1, UFM1, GSE1, UCHL3, RNF187, ADARB2, PARD6G, PRR14, PELI1, TAP2, TYK2, MRPS34, GTF2H5, PSMB4, CNRIP1, PSMD1, POFUT4, CPNE1, CFL1, MKNK1, MRPL37, RBMS3, NXN, AMPH, MIER2, FADD, TSC22D1, ALPK1, SPOCK1, HLA-DRB1, PIK3R2, LAMC1, MAGED2, COL6A1, NPTX1, PXK, CBLN3, NUBP2, RGS16, CBFA2T3, RNF181, DARS1, C8orf76, HINT3, COL1A1, FAM168B, POGLUT1, ITGAE, HLA-A, PSAP, RFX5, RPL26L1, VWA3B, SLC7A11, ETFB, PPCDC, HMCES, SLITRK2, FDX1, DENND2B, CSF1, PSIP1, PAXX, ZFHX4, ACTB, USP46, PLD2, MRPS16, CDH23, FAHD1, SMARCB1, SCML1, CPLANE1, NBDY, ACO1, ANKRD27, SF3B5, ZDHHC14, PFDN6, CLSTN3, GPR35, DZIP3, ANGPTL1, THUMPD3, COL11A2, NLGN4Y, SLC39A8, ADAP1, COPS3, CD83, TMEM131, PIK3R1, KYAT1, ZMAT3, ETNK1, ATP6V0E2, KREMEN2, SH2D1A, GHRH, HBG1, HIGD2A, NDUFB8, USP18, MED31, CD74, GINS2, RIC8A, OCA2, CARMIL1, NUDT5, LGALS1, EIF5B, KIF13B, LRRC17, LMAN1, MANBAL, CES1, NPC2, RANGAP1, STUB1, ANKRD11, SPRED2, TMEM63B, FGF17, KRABD1, SCLT1, SLC46A2, VCAN, MAPRE3, NUBPL, KCNB2, NSMCE4A, TXLNB, PSMG3, TBCD, SNRPA1, DNASE1L3, CD248, C1QTNF12, SNX8, SMIM2, ITGAV, MRPL51, NDUFB2, DSG3, RAB32, PNMA8B, OPRK1, IQSEC2, SAA1, ATP5PO, GSPT1, NIT1, RNF34, GALNT11, VASH2, PPFIA1, SMAD2, CCDC28B, TNFRSF14, STC1, NDUFS6, LSM5, HES1, AMBRA1, CHD5, ZFY, SNX1, ARID3B, LHFPL6, ZC3H13, ATP10B, OAT, AP2M1, DRG1, DCTD, SNX3, OSBPL11, ELFN1, PAF1, MCF2L, PEX11B, SLC46A1, RYBP, PHB1, THAP8, CLTB, ROR2, GTF2A2, AGT, CARNMT1, YY1, PAFAH1B1, GNPDA1, LMAN2, NPHS1, FRMD1, SORCS1, TRPM6, PCOLCE, PPP1R3G, CHLSN, COL3A1, DOCK10, PPM1J, DLL4, CYP1B1, MICOS10, CLEC1A, SESN3, CCND2, NRK, DGKZ, STOML2, FASTK, TMEFF2, GAPDH, AAMDC, BLVRA, GUK1, FAIM, PASK, CD1B, ASCL2, PKP4, CACNA2D3, H2AC8, PLA2G4C, LTBP3, DNAJC1, CHMP4A, CFC1, CWC15, RSPRY1, DBP, GNG5, IFI30, BOP1, CSAD, CFHR1, FBXW7, MUC3A, SDCCAG8, OLFML3, PLPP2, SPX, SPATS2
